Paper: PMC5466984 (part 2 of 2)
Source: Rummagene, which extracts columns of genes from supplementary tables. Genes are given as human symbols even where the study used another organism, and not in the table's order.

Column: Table_2.XLSX-LTBI-HC-UP-Unnamed_1
Caption: down-regulated genes in the LTBI individuals, while these numbers increased to 999 (up-regulated) and 158**2**  Click here for additional data file
Genes (448): CAPN7, BMAL1, TMPO, RBM48, CTSC, AS3MT, CD180, MOAP1, NPHP1, LUZP2, STX3, FAM81B, SLC35B4, TARDBP, IRF2, DYNC2H1, RACGAP1, EHF, CHST7, SAMD9L, TMTC3, ZNF449, TADA1, EIF3J, RWDD3, MMP16, KCTD13, C2orf92, HAUS2, PTTG1, ZNF136, ZNF606, STEEP1, VKORC1L1, RABGGTB, RWDD4, RCN2, OTULIN, RAB39A, BTK, GFM1, HPDL, GABARAPL1, CCNC, RELCH, ZNF705G, ZNF770, ZNF780B, TYW3, AKIRIN1, VPS26B, FBLL1, TIA1, CCP110, KCTD9, CDK1, ZNF286A, CAPZA3, C9orf85, GMPR2, UTP20, STEAP4, ARMC10, SKA1, KLHL11, ZXDA, KIAA1191, PSMB6, TMA16, KIF18A, CCDC14, TPH1, PRPF3, PDGFC, SLC1A2, DDHD1, SRSF12, ZBTB11, PCSK1N, KRTAP9-1, FNBP1L, RINT1, ARMCX4, UFC1, L3HYPDH, MLNR, IFT22, HPGD, NUP37, SCAF4, GABPB1, SIGMAR1, TATDN3, KLRD1, PHF20L1, ITGA6, RPP25L, ZNF226, COL12A1, CLEC2D, ZMYM4, PPHLN1, CYP20A1, MARCHF3, CDC73, COX11, NXNL2, CSTF1, OSBPL6, FIG4, ARMCX1, TMEM97, KCNH5, APELA, ZNF644, GPX4, LIPF, WDR41, ZNF121, MLLT3, SUZ12, TRAPPC5, ZNF506, KNTC1, ZNHIT2, NAF1, METAP2, POLG2, ITGA11, VWA8, MGA, KANSL2, NSMAF, CWF19L1, HS3ST3A1, OXCT1, MED6, CALU, FAM90A23, GLOD4, ZC3H8, MT-CO1, ARMC3, IBTK, EXOC3L4, ZDBF2, PRR11, HDX, NAA25, ZC3HAV1, ZNF256, MRPS21, TNFSF9, RFC2, GSPT2, LIAS, ORC6, GNPNAT1, CCAR1, AURKA, WNK1, NCEH1, ZNF485, SLC35A1, MMADHC, RASL11B, SMCHD1, SMIM10, AP1AR, KLHDC2, EMC1, MT-CO2, RDH11, HERC1, F3, HMGN2, SUCLG1, DECR1, HSPH1, SIX1, TMEM126B, H3-5, IL40, MFAP5, WDR70, PTBP2, FAM234A, CRCP, BBIP1, SC5D, MMS22L, SNX24, CABP5, MARS2, DENR, CHM, ZNF212, ACTRT1, CENPL, INIP, DDX59, DBT, CACNB2, NDUFS1, MT-CO3, MRPS30, BRICD5, MILR1, TMEM33, LGALS1, TP63, FMOD, ANXA13, MTRR, CDC40, SLC38A9, EPB41L4A, OR5I1, NVL, RBBP9, SUV39H2, SLC12A9, HMGCL, ZNRF4, TARS2, LRRN3, CDKAL1, NOL8, CGRRF1, CNTN1, BTBD3, SENP6, DOCK7, SLC35F1, RTCA, CASP9, PRKAR2A, TNKS, LRRC28, OR6X1, BLTP1, LZIC, AKNA, RAD51B, RC3H1, ZNF778, MS4A4E, GPR25, MACIR, VSIG1, TMED2, SCO1, SGIP1, ST6GALNAC5, RALBP1, MOCS3, MAP1LC3B2, GLCCI1, CGA, MYO1B, COPS3, VPS36, NAT2, OR52A1, OLAH, COL1A2, TYW5, DROSHA, OR1N1, SPATA1, REPS2, MED27, ASCC3, PAG1, IL37, AGO3, GPATCH2, ZNF518B, CCNB1, NUP54, EMC4, ADGRG6, PRPF39, ZIC3, PUDP, DYDC2, RXFP1, ITGA1, AIM2, MTHFD2L, PSMB2, ARHGEF26, FAM47B, OR6M1, CNOT1, HYAL1, PRKAA1, SFXN4, ATF7IP2, ABCC8, MRE11, NEBL, PARD6G, KRTAP4-12, PRAMEF10, IL17RB, WDR4, SFXN1, TMEM67, KIAA1143, AP2A2, S100B, RAB29, STX7, TMEM245, TSNAX, YWHAQ, SNRPA1, ASCL4, LCA5L, TDRD6, MBD4, USP42, PYHIN1, SLC9A7, DNAL1, ZNF684, KRR1, EXTL2, MARCHF6, TMEM237, ADAM28, ATM, FAM156A, REPS1, AP4E1, KRTAP19-2, TLR7, GMDS, SRRD, BKGD, CEP57, FABP7, NDUFB1, ABHD1, WDR19, AADACL4, TOR1AIP1, MSS51, DPH5, DUSP11, GPR6, TTLL10, MACC1, ZNF430, CHAF1B, ADH5, ABCF2, PACC1, HSPA4L, CFAP221, ZNG1B, POP1, CCDC15, GDNF, MOCS2, TASOR, FIGNL1, TEX15, SLC30A6, POLR2D, DAPK2, VAT1L, ANXA8, UBE3C, NOXRED1, MT-ND3, PDHA2, ST6GALNAC2, OR52I2, EXOSC2, ZNF571, LEAP2, KCTD6, TARBP1, ZDHHC2, FTO, FEZ2, PIGA, TDRD7, GTF2H2, STK38L, GDE1, GINS1, C9orf153, AASDH, CCZ1, NKTR, AEBP2, RNASE4, SLC41A2, H3C6, PA2G4, TIMM8A, TASOR2, SLC10A7, NKAP, EIF3E, MRPS23, YAE1, ATMIN, TDP2, MDM2, ZCCHC12, NDUFV3, TMOD2, GTF2E1, RGS5, TM9SF3, ME3, MRPL17, SPTLC2, GPR65, BRDT, ABI3BP, KIAA0586, CEPT1, METTL6, VTCN1, EDDM3A, GREB1L, CLDN12, HAUS1, HOOK3, SNTG1, GINM1, POP7, ZNF69, MBIP, MPLKIP, DMXL1, ENPP5, PM20D2, UBE2S, PSMD10, TMEM64, MCMDC2, FAM161A

Column: Table_2.XLSX-LTBI-HC-DOWN-Unnamed_1
Caption: down-regulated genes in the LTBI individuals, while these numbers increased to 999 (up-regulated) and 158**2**  Click here for additional data file
Genes (472): G0S2, NRGN, SPATA31G1, CCDC71L, PITHD1, ACRBP, CDK18, TBC1D19, DNAAF5, ZNF148, GPM6A, MS4A10, MXI1, CA1, TCEAL5, NECAB2, SMIM24, STPG4, H1-10, TTC38, GUCY1A1, KDELR1, CDK5R2, PAX4, DNAI4, PGA5, ENTREP1, ITM2B, CMKLR2, HBD, ARHGDIB, CRX, ARSB, CSK, RANBP10, RBM26, ZNF354B, RSL1D1, SLC6A13, CXCL8, S100A9, CREBL2, NEFM, CMTM3, BNIP3L, PROSER3, VDR, CCL5, CEP350, ETV3L, CEACAM3, ITGA9, MYL12A, INO80C, SRC, NOL4, AMBRA1, OLFM2, OR5C1, CCER2, CABP2, PSG6, OS9, MUL1, PTMA, EMX2, IFRD2, MRGPRE, KIF12, RPL14, SECTM1, ACTG1, KLHDC3, MICAL3, TPT1, BASP1, EEF1A1, CD37, TEAD4, EYA2, ASNS, KNOP1, KLHL22, OR10G4, LMNB1, ZNF57, C1orf122, HERC5, PFN1, GOLPH3, SAT1, NLGN2, ERICH5, USP6, ADNP2, IFTAP, BBS4, PALM3, SNRPC, SBK3, MBD6, COL16A1, ZBTB7C, NBL1, SPAAR, SLC29A2, HADH, IL23A, BLVRB, PLEKHS1, PRG4, TRAK2, DUSP9, CFAP53, ZAN, ANO9, TBC1D26, ATP6V1G1, PSG5, RPGRIP1, GADD45B, SLC39A9, CEP170B, KCNH4, IL27, MEF2D, DENND1B, EHMT2, SLC16A10, PAIP1, KLK4, SETD3, SERPINA12, SLC12A5, GALNT5, KLK3, DPY19L1, CYP46A1, DOK3, CPA4, USP32, SNX11, FHDC1, ASL, CTNS, C20orf96, HECW2, LRRC38, ELN, CXCR4, ASB2, CAVIN2, IMPA1, CD74, GANAB, SSBP4, ADAMTSL3, WDR36, RAC3, TMSB4X, RBL1, CCDC136, DNAJB2, SNCA, EIF1, TRH, LCE2D, IFT54, GTF2IRD2B, RPL11, FAM50A, ANXA11, CAMK2B, SERPINI1, MYL12B, ZFP42, RNASE10, FARP2, CNOT8, SOX13, CA2, CNN1, ZFP36, FOS, FAM131C, SRGN, ACVR1, RNF183, LGALSL, STIM1, STC1, TCHHL1, TTC9C, PDE6D, OR51D1, EDEM2, CIBAR2, PLPPR3, FIS1, HOXB7, SHISAL2B, RSPH4A, POLR1A, ELK3, ECE1, FAM76A, RPS11, TCHH, ACER1, CCDC117, DIO2, UBE2D2, ULK3, CITED4, MED29, SLC17A7, TRIP10, CAMK2N1, KALRN, FBXO33, ALAS2, CCL4, RPL34, SH3BGRL, TAL1, RAB11A, LMO4, TRAPPC1, PRAMEF14, TCEAL6, TH, AVPR1B, PDCD6IP, TMEM50A, YBX1, IFI27L2, CCDC70, PDLIM2, DUSP5, UNCX, B2M, PLPP3, SFMBT1, SBDS, GRIP1, AGTRAP, PARVB, RIMS1, GIMAP4, OFD1, MAGEA8, PBDC1, KPTN, RPL18, SLC46A3, PODXL2, TFDP1, CIMAP1D, TLCD4, MBD2, USPL1, KIF2A, SBNO2, LRRC23, ETNK2, SH3TC1, MLXIPL, HEMGN, AGXT, TPM3, EFCAB8, NKAIN1, ODF4, ERI3, MROH2A, HSDL1, MBOAT2, OR2T8, TEAD3, FA2H, SMTNL1, GJB1, DES, UBE2E3, NEDD1, RAPSN, F13A1, ING2, MCRS1, DOC2B, COX6B2, SH3BP1, OCEL1, SNX12, CNNM4, CELSR2, RPL23, PICALM, TMEM37, HMGN5, RALYL, BNIP1, TRPM4, WNT4, C1orf52, JAGN1, GH2, BMPER, GAP43, COL13A1, TRAF3IP3, JUND, MUC2, SOX21, SAMD15, BTF3, GMPR, KCNK16, CDH24, CKLF, MARCOL, AKAP7, GDPD5, TAB1, PBXIP1, MDC1, STAT5A, ARHGAP25, ITCH, NRARP, NYAP1, IRF2BP2, RPS16, LYPD4, SHD, FTL, MTMR3, BCL2L1, CSAD, LMTK3, TMEM255A, PKN3, RFX4, MAF, LARS2, FTH1, CCL3, CHD6, HMBOX1, PRPF38B, C1QTNF7, TIAL1, GCAT, SZRD1, LCN8, BEX3, GTF2A1, SERPING1, LNPK, TRIM75, ODAD1, PSG1, EME1, SLC26A9, RNF139, CCL3L3, NFKBIA, MARK2, WDR20, CFAP184, CHCHD7, KCNK1, MUC7, PSMA1, C1QTNF1, HRAS, FAM174B, STMN4, PROCA1, LY6L, ZBED11, H3-3B, STT3B, PLEK, MAP3K7CL, SPARCL1, LUC7L3, NXPH1, UBXN4, TRPM2, PC, CCL4L2, HLA-E, SPRYD3, NEK7, SPI1, EPHB3, KDM6B, GFY, KIAA0753, KIF19, NT5C3A, GOLIM4, NOLC1, STOML2, CYP4F11, ART5, NCOA4, NELFE, LSM5, ZDHHC4, NR2E1, DLK1, SIGLEC9, ACTB, TDRP, AGBL2, S100A8, NTF3, RASA4, BPIFB4, STING1, TRAM1, ALB, ZNF169, SFRP4, TMEM125, RSPO3, YPEL5, DBN1, CYP4A11, NECAP2, PODXL, USP5, RSU1, ALG10, KCNT2, SPEF1, RBM25, UBL7, PRPF19, TNFRSF1A, PTPRA, SLC22A6, LMAN2, FGFBP1, IBSP, ASAP3, KLF6, TRPC1, NEFH, PPP1R15A, APOC1, CTSF, SYP, SDCBP, GOLGA6L22, CDHR2, ADIPOR1, MARCKS, ODAD2, PHF1, RBPJL, RGS2, UBE2Q2, CD207, SRCIN1, SULT4A1, CD300C, ETV4, NKX3-2, TRPS1

Column: Table_2.XLSX-ATB-HC-UP-Unnamed_1
Caption: down-regulated genes in the LTBI individuals, while these numbers increased to 999 (up-regulated) and 158**2**  Click here for additional data file
Genes (515): CCDC93, NAIP, GPR85, SLC41A2, ALG6, NVL, TNKS, CYP26A1, CLK4, TATDN3, SYDE2, TARDBP, CACNB4, ZNF705G, SC5D, PLPPR1, CLDN1, MMS22L, REPS1, UTP20, CCDC14, TDRD3, MFAP1, RAB29, ZNF732, MAEL, MED14, ESRRG, LDAH, TP63, SAXO6, MS4A1, KNSTRN, EYS, HARS2, HMMR, ZNF546, RABGAP1, USP48, VPS50, TTC29, SLC12A2, RELN, REXO2, SPATA6, KLHL7, FIGN, ZNF280A, DPP10, RWDD3, OR2K2, ZNF737, ACSL4, TMEM98, TAFA4, WBP2NL, ZNF717, SRSF12, GIN1, RAB30, OR4K1, FAM47E-STBD1, ZNF136, RNF6, DENND6A, ENPP6, ARHGAP29, LRRIQ1, VNN2, SMIM15, ZBTB21, OR9G1, ERCC8, POSTN, DCC, NUP37, LEKR1, PRPF39, SMIM14, OR52E2, EPHX4, RACGAP1, YLPM1, SNRPG, P3H2, ANXA13, CYP2C8, SUCLG1, MRPL3, C18orf21, YAE1, TIA1, CER1, ABRAXAS2, BIRC6, CARMIL1, PM20D1, KLRF1, MATN3, AGTR1, EIF4E1B, COL11A1, SRD5A3, ZFP2, ZNF461, TLK2, ATP13A4, SESTD1, ANAPC4, DNAJB14, GDAP2, PARD3, CEP15, PRAMEF18, SLC36A4, KCNJ16, SUPT20H, LACTB, ACOX2, IFT22, VPS45, C9orf153, TAGLN3, PANK3, TMEM100, ETV1, HELLS, NRK, EYA1, MRPL42, SCN2A, KANSL1L, OSBPL6, ULK4, AGAP4, VWC2L, MRPL35, TNFRSF19, DDX18, SMYD1, ANP32D, STRBP, POLD3, DTHD1, BTBD10, UVRAG, CCNB1, CPNE4, SSB, MTHFD2L, KANSL2, EFCAB7, GALNT13, TYW3, MDH1B, SLC9B1, ZNF705A, SMARCAD1, SCN1A, COG6, REV3L, DTWD2, GAS2L3, IL17RB, SLC16A7, RAD54B, IL31RA, RAD51B, FAM216B, OGN, TSEN15, DDX59, NAA25, FIGNL1, PIBF1, CD1A, PAG1, OR5B3, DYNC1I2, RHOBTB1, SLC25A12, RNF212B, PEX2, ADGRG6, XPO7, PRB4, KRTAP19-2, IFT56, HAPLN1, ZNF416, PKP2, IL36R, LMO7, ARHGEF38, SCGB3A2, DNAJC10, SPINK7, GNPDA2, APELA, HERC1, POLE2, ALDH1L2, RASL11B, PSMD5, GABRA2, OAT, EIF2S3B, ARMC3, PKIA, CDC23, POC5, NOP58, OR10A6, IL37, CNKSR2, TIMM9, VEZT, CACNA2D1, KNTC1, ZNG1B, NOL8, HNRNPA1L2, IL23R, OR6M1, IER3IP1, OR1L3, DCTN5, HSPH1, TMEM237, ZNF112, DOP1A, KRTAP24-1, LIPH, LRRC7, CD180, NAPB, THOC1, LIAS, PSMD12, CENPF, CDCA7, ZNF84, UQCRC2, RABGGTB, AKR1C3, THADA, DDIAS, ZNF442, HGF, KLF12, ZIM3, CALU, DYNC2LI1, PRLR, TRMT5, ANKRD62, STXBP5L, PDLIM5, PHEX, NTS, SUCLA2, RFC5, TSPAN19, API5, BTBD7, TMPRSS6, PLSCR4, MBIP, HTR2A, MGA, CLEC2D, LRIG3, CD200R1, SRSF7, ILDR2, G2E3, PLCZ1, NOVA1, TPK1, SERPINB7, TNFSF18, TAF1D, FAR1, OR2L13, TRHDE, MED6, HOATZ, RAD51AP1, MTM1, RCN2, FAM161A, OMA1, TPR, USP9X, IL5RA, DCBLD1, H2AZ2, HYAL4, COPS3, ACADSB, VTCN1, STK38L, STK33, BNIP2, IGSF5, GPR65, COL19A1, BTAF1, BTBD3, HLA-DQB3, CAB39L, HECTD1, NR1H4, DYNC2H1, TLR10, VSTM5, PPDPFL, CSMD3, TAF1B, GLYATL1, SLC10A7, MID1, RALGAPB, OR4D1, KPNA2, METTL6, TSTD2, IL1R2, CNTRL, PRKAB2, PRB1, NOL11, TRPM1, LRRIQ3, GDE1, MCTS1, GPR149, UMOD, SPAM1, VAT1L, TMEM207, SLC17A2, PWP1, WDFY2, DMGDH, CCN2, PSMC4, GK2, WDR19, LCA5L, CKAP5, ADGRA3, VIT, CNN3, LRRN3, BLTP1, ME2, CLU, CLPX, DBT, PANK1, TMEM64, PPHLN1, SLC24A5, SGIP1, RBM46, CLUL1, FRAS1, LRRC34, BDH2, OR10A3, SHPRH, GCNT4, CTNND2, PRKX, KRR1, TSLIG3B, RBP4, EIF2B3, LCA5, RALGPS2, NLN, LTN1, PPARGC1A, RCAN2, CEP57, PDE11A, EEF1AKMT1, OR7C1, LRP8, WFDC2, ADAM23, CAPZA3, RTRAF, OR4K5, CHL1, FGF7, ITGB6, TTC27, USP53, SLC7A13, EIF3E, CRB1, COL1A2, UBXN2B, GLRA3, IFI44L, ZNF518B, EXT2, DPH6, MYO1B, COPS8, DIP2B, SLC4A7, CDK1, CEP128, CFAP91, GYG1, ZNF69, CCKAR, MTMR2, TMEM182, CFHR3, VCAM1, KCNS3, ATM, CASR, SEMA5A, SCIN, MLLT3, MCOLN3, SRP72, AASDH, CDK14, SH3RF1, ZNF285, ORC3, HTR3C, CXADR, TPD52L3, MTBP, ELOVL6, CP, INPP4B, GDAP1, FAM133B, TYW5, GPD2, HMGCR, F3, TDRD7, IMPG2, DEFB112, ENO4, OR7C2, CFAP221, GNRH1, LARP1B, LPAR3, HOOK3, MGAT4A, DPH3, SLC25A32, CACNB2, RCL1, CD69, OR5I1, SLC2A2, ZNF221, KLRD1, ANKRD10, RBM11, PPA1, KCTD6, VPS26A, ADH1C, SNX31, TGFBR3, MRPL15, OR5B17, SPATA9, ITGA1, MMRN1, ACP3, RC3H1, RNF7, TMEM14C, SLC4A4, SGPL1, CCT2, FMO1, OR5D13, TEAD1, PIWIL1, CLASP2, FZD3, KRTAP20-3, CPA5, CLK1, MTMR10, LMLN, PRB3, EIF2AK2, MFAP5, LUZP2, TIGD2, ADSL, SCAND3, DEFB119, SETD2, ZNF45, NIPAL2, SCYL2, FASTKD3, ABCB4

Column: Table_2.XLSX-ATB-HC-DOWN-Unnamed_1
Caption: down-regulated genes in the LTBI individuals, while these numbers increased to 999 (up-regulated) and 158**2**  Click here for additional data file
Genes (1162): PSD, SAXO2, CDIPT, BPIFB4, ATG10, ZNF646, ZC3H12A, TPP1, CCDC71L, NFIC, SOX21, DAND5, H3-3A, SCN4A, AJM1, TPT1, FGF16, CTXN1, FZD2, APTX, POGLUT1, MED29, MED16, UCP2, CAVIN2, CLPP, ANTXRL, DUSP9, DYRK1A, ZNF653, PLEKHG6, CORO1A, MAGEA8, CDKN1C, HDAC2, MAD2L2, ADISSP, INO80B, SLC25A29, SPEF1, LCE2D, RNF139, MYO18A, SNRNP70, EPOP, CLDN3, SEMA7A, PLA2G4F, FTL, TBKBP1, LYL1, RPL19, H2AC6, JUND, SRGAP2, LY6E, NGB, SFXN3, TTYH3, PTPN4, STBD1, CPLANE2, SRSF3, YTHDF3, RTL8A, NRGN, UBE2Q2, PNCK, LRCH4, SPAG11A, MRFAP1L1, RHOB, NUDT16L1, MATK, TMEM41A, MTHFR, SHD, RPS11, RAB10, SLC38A5, ARHGAP25, NUDT22, PIM2, RCVRN, AMBRA1, OAZ1, CDK5R2, MT3, GOLM2, CCDC85B, SNX18, KCMF1, SHISAL2B, MARCKS, FAM43A, APOA1, RLN2, SPNS2, NAT9, MT-ND1, CCL3, TCEAL5, SRRM5, SEMA3E, NDUFB4, PIDD1, MCRIP2, SAPCD2, KLHDC7B, CALR, TACO1, PODXL2, G0S2, RPL14, SKOR1, C11orf96, TMEM115, LRFN1, PNRC1, SELENOV, MT2A, DHRS4L2, CAPN15, FLT3LG, DYRK1B, JUN, ROGDI, UTS2R, PCNX3, BASP1, SMG5, ZDHHC1, CDCA5, PICALM, TACSTD2, SOX4, CIC, APOBR, SAMD11, VSTM1, RHBDF1, ATOH1, PSMA1, VSTM2A, SPRYD3, RPS2, TNFRSF4, ROM1, CCNO, NUP205, AKAP8L, S1PR4, MYBL2, KCNIP3, SCARF1, GGN, TAOK2, ICAM5, RPL8, HDHD5, SOX13, SCARA3, CCDC97, SERTAD2, CRIP2, MAF, SAXO5, PHB2, COMMD7, ITGAL, CTF1, VAMP2, LTB, IER2, ARMC7, PKN3, TTC9C, FGFR3, CSRNP1, COL16A1, FOXB2, STK10, FBRSL1, KLF1, C1orf52, CRBN, ZNF574, TSSK6, NOP53, GJB1, BATF2, CARD10, INAVA, LUC7L2, AWAT2, BTBD2, TSEN34, TULP1, RPS9, PLEC, ZNF526, LRRC25, PPP1R15A, LTBP2, GADD45B, ZNF703, RPL11, IER5L, OLFM2, VGF, GRB2, BSG, TTC38, MTPN, RABAC1, MVD, HSPA8, TAS1R3, NIBAN2, COX7A1, METTL1, ELN, RASSF1, ASPDH, FNDC4, CCDC184, CYP2W1, UTF1, CDH22, CERCAM, SMYD5, KHNYN, DLGAP4, PFN1, PODNL1, HLA-E, ROPN1L, UCN3, PIF1, RBL1, PDLIM2, SLC22A11, ZNF598, RPS6KA4, CA7, H1-10, WFIKKN1, RAB5A, BICDL2, WNT6, SBDS, PGAP2, CYP4F12, TPRN, SLC35C1, MYL12A, C16orf86, DGKZ, PNKD, MAP1LC3A, TXNDC16, DRD4, SOX17, CDK18, ATP6AP1, BARX1, CD74, ALG13, JRK, INSM1, SNPH, BICDL1, PLEKHH3, CACNG7, ATN1, CEP295NL, CDHR2, POMZP3, ODAD2, NLRP6, SYP, RPS6, SHQ1, RARRES2, DENND6B, TBCC, H2AX, RNF44, PPM1G, ATG4B, FYTTD1, GOLPH3, C19orf67, IGFBP6, MID1IP1, IVL, PCSK1, MESP1, SEMA5B, GSX1, TCHH, OLIG1, HSD11B1L, NOG, C2orf78, FRAT2, HIRIP3, FAM167B, LMTK1, CCDC74B, TXNL1, STK39, MMP24, TIGD5, MEX3D, PIGQ, C2CD2L, TRIM8, RASGEF1C, STK40, RNF19A, LDOC1, DSN1, RSPH4A, FNIP1, TEDC1, CLDN9, LY6K, SGCE, DMRTC2, STC2, CNN2, H3-3B, MYADM, YBX3, IFI27L2, CCDC185, BATF3, CDKN2C, MCRS1, CHRNA4, TCEAL6, BRAT1, HEXIM1, BAIAP3, MARK2, LRRC45, CTU1, GPR83, SPAG8, GMIP, BRPF1, CCNG1, DRAP1, TLE3, TRABD, SAT1, RIMS1, SLC32A1, SYK, RNASEK, HSPA6, BCL2L1, MAP3K6, CHMP2A, SH3BP5L, USP32, GARIN4, PSTPIP1, SERINC2, SH2B2, LCNL1, SFTPA1, GZF1, SLC10A4, VEGFA, PPP1R14B, RAPGEF1, KCNN4, MRFAP1, ARF4, RALY, IRGC, REPIN1, ATF4, MSI1, RNF223, BLOC1S3, TMEM239, PKIG, SOX14, MBNL1, INO80C, FOXD1, PBDC1, GPX1, CMTM2, AZU1, RAD9A, PLBD2, PPM1N, OR2T34, OST4, CBX7, CEBPB, SMPD1, UFSP1, SSTR4, ADM, MED11, DNPH1, LYPD3, CITED4, CCDC117, ASCC1, CD300C, ATP2A3, HDGF, PRDX6, C12orf57, SDF4, IMPA2, ZNF784, MIS18BP1, USP35, ZNF385B, ASXL3, TMEM255A, RGS20, FBXL12, DBI, POLR2E, TK1, FOXL2, C19orf12, CTSA, C1QTNF12, STARD3NL, ANXA3, SEMA3B, KLF6, TLCD3B, CCR10, CLEC11A, NCS1, STON1, TRMT61A, CDK16, ARF6, YTHDF2, MLKL, UCHL5, MPIG6B, ST3GAL1, AQP12B, ZNF200, PPY, MUL1, PRCD, BAP1, FASTK, CCL5, RPL36, RPS6KL1, VAMP5, TLCD4, RRM1, C16orf46, GPR101, CDH24, NELFE, ASCL2, TAS1R1, NINJ1, IRF2BP1, PRR12, ARHGAP8, PDE7A, TRPM2, LCE5A, B2M, NHEJ1, RBMXL2, DLGAP3, HGFAC, DCUN1D5, KRTAP26-1, PRPF38B, COX6B2, ADRB1, ELK3, MXD3, EPS8L2, HSPB1, CAMK2N2, KCTD11, DACT1, ACER1, GTF2IRD2B, APOL2, RNF225, EFNB1, ZSCAN5C, STMN3, DTYMK, LAD1, ZBTB7B, RNF215, C15orf40, YIPF3, HOXD9, MXI1, CRACDL, CITED2, LMAN2, SIX2, TMEM170A, POLR1A, RTL8B, FCGRT, IER3, HMGA1, EIF3L, TRPS1, MIDN, KIAA0930, FAM110A, TAF1, MAGIX, LMO2, SCRT1, TOR4A, ABTB1, BHLHA9, LRRCC1, SOD2, IL1RAPL2, MSRB1, WNT5B, STPG3, RPL23, OXER1, CUTA, STAT5A, SPATA31G1, DHX8, CDKN1B, PRMT1, GHSR, CHD6, ALOX5, GSDMA, POU3F1, SELENOF, RHOG, SH3BP1, AP4S1, RABL3, PAX1, FAM53C, SRC, FOXD4L4, PDZD7, GET3, NUCLEOLIN, MDM4, CHST8, TRAF3IP3, NOLC1, SEMA4A, TRAK2, ZNF79, XXYLT1, RGS14, FAM20C, TBC1D31, CFAP410, BCL9L, OR10H5, TMEM37, GLIS2, PTPN23, RXFP4, CFAP184, DOK7, RAB1B, TJP2, C10orf120, ABHD12, TUSC1, NMB, INAFM1, EPB41L1, RPS20, OAF, TBC1D10B, SH3BGRL, CD247, EPS8L1, TP53TG5, KLF4, YBX1, CLPTM1, C17orf67, KDM6B, CGB7, CEP250, VIPAS39, ALKAL1, NEUROD2, TTLL10, PTBP1, FBXL18, GPR150, NKX6-1, BRME1, SULT4A1, DMTN, CDX2, TYMP, ATXN7L3, TLX2, TSKS, TH, ANGPTL4, CD37, MICAL3, NEK7, MTRES1, NFKBIA, ZSCAN10, MFN2, SDR42E2, MEOX2, RNF14, GJC2, C2CD4D, RNF166, RNF19B, PPBP, SKOR2, AKR1E2, LY6H, NEDD1, ADCY7, RNF187, H4C5, USF1, PF4, DBP, ARMC8, ANKRD24, METTL25B, FIS1, NME4, RGS10, PIK3R2, HOXB8, CARD9, UQCRH, SSTR3, KCNE3, GPR42, MAB21L2, DDX39A, PDSS2, ZNF580, MYL12B, TAPBP, HAND1, EMX1, IRF2BPL, DPM3, PLPP4, APEX1, SSNA1, KRI1, NKX6-3, EXOG, EIF3G, PACSIN2, HOXB7, MAFG, PSMD8, HBA1, RPS21, POLRMT, DUSP5, KDELR1, ANO9, CEBPD, FTH1, KAT14, SASH3, RILP, EN2, LBH, FAM185A, EHD2, PAIP1, GALNS, TSPAN4, SSBP4, CIMIP5, RRM2B, UBL3, LAT2, ZNF579, CIBAR2, BEGAIN, GAMT, SRGN, PTCH2, MDC1, LMNB1, EIF4H, AKAP4, FCAMR, NTSR1, TAFA5, CSGALNACT1, DYNC1LI1, DOK3, LANCL2, RSPH10B, NEFM, CNOT8, SFN, GLUL, FASN, CEACAM4, PIN1, GRWD1, TRAF7, TMEM107, PTP4A3, LCE1C, KRT79, RHBDL1, AZIN1, IRX5, YWHAZ, UPK3B, TRIM46, PRR35, CDC42BPB, WDR20, MEPCE, YIPF6, NXPH1, IL17REL, CCL4, MPZ, SNX12, REEP4, CFAP73, RFX1, SECTM1, KLK4, ESPN, HBB, CELSR2, CARD19, FRMD8, SPI1, JMJD8, SH3BGRL3, FAM131C, EIF1, RCBTB1, SNX11, FOXD2, SURF6, EIF3K, ST3GAL2, LMTK3, REEP2, PRRT2, ART5, CRABP1, TRIM75, SNED1, C10orf71, HES7, SNRPC, CCDC200, PITX3, COBLL1, TMSB4X, NKX3-2, CENPB, TSC22D4, ERICH6, NKX2-5, CPOX, FOXE3, PALB2, CCL4L2, SNCA, UNCX, NLGN2, PLB1, HDAC10, SMIM22, COTL1, CDC42EP4, FAM174C, TECPR1, POLR2M, UBXN11, CYP4F11, LHX1, PPM1F, PHOSPHO1, C1orf122, NCOA4, TRIP10, ENHO, CIMAP1B, ENTPD8, GRIN2D, SNX3, GGT5, ZNF266, PKN1, RELT, MRGPRE, HRAS, ETV4, PSG6, AGBL2, CCDC90B, SLC4A2, ZCCHC3, COMMD4, UBAC2, NEUROD1, CYP4F22, PTDSS2, VCX3B, CXCL8, KLHL8, EOLA1, H1-0, TMEM219, PASD1, RAX2, RPL18, CYTH2, STX16, PCSK4, SLC29A1, MED12, PHF12, NRSN2, MAPKAPK2, STX10, RPL10A, SH2D6, SEZ6L, HACL1, SLC12A5, PRPSAP1, VSTM2L, SDCBP, ACY1, PSRC1, C2CD4C, CNN1, TAF10, SDHC, LGMN, ZNF335, TNFAIP2, VCX3A, DNASE1L1, DAD1, NUDT9, SLC39A9, SDR39U1, LYPD4, GFY, HES4, ADGRE5, ARSB, DHRS4, RSU1, MYL4, NTF3, ZNF628, TSSC4, MCRIP1, DIO2, CIAO2B, PLPP3, METTL26, TMUB1, PROCA1, TMEM121B, TMEM125, HBA2, AMOTL2, GPC2, BORCS8, RPL34, SLC43A1, YIF1B, OSBP, FOSL1, TMEM158, SPHK2, TGFB1, ARID5A, CLIP2, CFP, TNFRSF1A, UNC5CL, C1QL4, KRCC1, CDK8, PLCB4, OR51L1, CD48, EID2, SMTNL1, PRMT2IP, CORT, DIO1, KIFC2, H1-7, SCGB2A2, UBA52, IER5, HTRA3, MLH1, TMEM92, PALM, ARHGEF9, SLC33A2, TUBA1A, COASY, GIPC3, RNF5, IBSP, ECHDC3, RBPJL, RACK1, NPW, RAB7A, FAM219B, WWTR1, ASB10, KANK2, FOXD4, ENO3, TAF9, FERMT1, ZNF692, TMEM121, NKX6-2, ZNRF1, TREML2, IDH3B, MEF2D, STAC2, SSR4, FCRLB, UNC93B1, SEMA3C, RASD1, PRDM4, GABARAP, FXYD5, MFSD2A, NFIX, KLK3, LMNB2, EEF1A1, MAFF, PGA3, ACTB, ERICH5, SEC11A, C20orf203, HLA-A, BCAM, SAMD10, SLC16A5, MKI67, EMX2, BCL2A1, FBXO33, CSAD, SAMD15, ETS2, GPR88, ZBTB7A, RELL2, ACRBP, MARCKSL1, TIMM17B, KLHL33, PLCD3, IL18BP, NAGK, GTF2I, BHLHA15, NMI, ASNS, RIPK4, SLC25A1, ZNF324B, LCE2C, NRARP, RUMY2, CARHSP1, MKNK2, HSPA12B, IL23A, SBK3, LIMD2, SLC39A2, SLC35B3, ACTR3B, PKP4, RRP1B, ATL3, MLXIPL, SCAMP3, OR10H1, KIF17, CTDSP1, OFD1, HYOU1, IRX3, EML3, JPT1, SLC29A2, ECH1, ZNF687, MT-CYB, MAP3K7CL, ATP6V1H, CIRBP, ZNF169, GRB10, BEST4, LRPAP1, KRTAP1-5, CBX8, UBE2O, SERPINI1, BOK, MEX3B, SOCS2, SUSD6, BIN3, SLC11A1, AKAP7, ZBTB43, CNGA2, FGD3, COX4I2, TCHHL1, TUSC3, CKB, OR14I1, ZSWIM3, TMOD4, PTPN6, UBE2D2, SYT8, NECAB2, TSPAN18, ZNF853, ANKLE1, SRRM2, ZAN, DUSP2, TMEM151A, KCNT2, KRT9, CEACAM3, RAB20, PRCC, C6orf118, PTPN11, CDR2L, CDK9, DACH1, PEMT, HLA-B, TBX6, RPN1, E2F2, FZD9, RPL41, ALPI, PPP1R18, RPS19BP1, COX17, PDE6D, GSTP1, TBL2, FAM89B, MROH6, ARL6IP4, NEFH, FGF3, LY6L, YJEFN3, UBL5, TAC4, CHTF18, ST3GAL6, RTKN, DESI2, KNOP1, NKX2-2, TRPM4, POM121, AP5B1, PIGF, CEBPA, SH3TC1, RHBG, RPLP0, TRH, VCX, LYRM9, FAM76A, MPV17L2, GNA11, OR5B21, ZCCHC24, OR51D1, ZNF274, ARHGDIA, PLPPR3, FST, GNG11, LRRC8A, PGA5, NLRX1, KCNG2, ETV3L, OTX1, UNC13D, RGS18, SERTAD1, CBX4, ZNF554, AHNAK2, UPF3A, BORCS6, H3C10, SORBS3, FAHD1, TPM2, MGMT, SSH3, KLHL22
